Paper: PMC12060623
Source: Rummagene, which extracts columns of genes from supplementary tables. Genes are given as human symbols even where the study used another organism, and not in the table's order.

Column: BIRT-52-228-s001.docx-0-
Genes (6): RPS23, RPS24, RPS25, RPS26, RPS27, RPS28
